Paper: PMC12748464
Gene lists read by software from the paper's tables and supplementary files (Rummagene). Names were converted to human gene symbols, whatever the organism studied; row order is not kept.

Column: 43556_2025_Article_385.nxml-Table_1-PARP_Member
Genes (15): PARP1 PARP10 PARP11 PARP12 PARP14 PARP15 PARP16 PARP2 PARP3 PARP4 PARP6 PARP8 PARP9 TIPARP ZC3HAV1
